Source: Rummagene, which extracts columns of genes from supplementary tables. Genes are given as human symbols even where the study used another organism, and not in the table's order.

Genes (11): MUC22, MUC20, MUC13, MUC4, MUC1, MUC21, MUC7, MUC19, MUC17, MUC6, MUC5AC
Column: 41467_2021_24366_MOESM4_ESM.xlsx-Figure_6d-Unnamed_0

Paper: PMC8249670
